Gene lists read by software from the paper's tables and supplementary files (Rummagene). Names were converted to human gene symbols, whatever the organism studied; row order is not kept.

Genes (2236): AACS, AAK1, AARS1, ABCA10, ABCA13, ABCA5, ABCC1, ABCC2, ABCC4, ABCD4, ABHD12, ABHD14A, ABHD17B, ABHD2, ABHD6, ABHD8, ABI2, ABL2, ABLIM1, ABLIM3, ABR, ACACA, ACACB, ACAD10, ACAP2, ACIN1, ACLY, ACO1, ACOT7, ACOT9, ACP6, ACSS2, ACTB, ACTG1, ACTG2, ACTN2, ACTN4, ACTR1A, ACTR8, ACVR1B, ACVR2B, ACVRL1, ADA, ADAM19, ADAM32, ADAM8, ADAM9, ADAMTS12, ADAMTS14, ADAMTS17, ADAMTS6, ADAMTSL5, ADAR, ADCY2, ADGRD1, ADGRE1, ADGRE2, ADK, AFAP1, AFF3, AFG3L2, AGAP1, AGAP3, AGFG1, AGO1, AGO2, AGPAT3, AHCTF1, AHCYL2, AHI1, AHNAK, AHNAK2, AHRR, AHSA1, AIG1, AJAP1, AK9, AKAP13, AKAP17A, AKAP7, AKNAD1, AKT2, ALDH1L1, ALDH8A1, ALDOA, ALG1L2, ALKBH5, AMBRA1, AMMECR1L, AMOTL1, AMPD2, ANAPC7, ANGPTL4, ANK1, ANKAR, ANKDD1A, ANKLE2, ANKRD1, ANKRD11, ANKRD13A, ANKRD27, ANKRD44, ANKRD45, ANKRD52, ANKS1B, ANKS3, ANLN, ANO10, ANO2, ANO6, ANTXR1, ANTXR2, ANXA1, ANXA2, ANXA4, ANXA6, ANXA8, AP1M1, AP3B1, AP3B2, AP3M2, AP3S1, AP4M1, AP4S1, APAF1, APBA1, APBA2, APBB1IP, APBB2, APC, APEX1, APLF, APP, ARAP1, ARF3, ARFGEF1, ARHGAP10, ARHGAP15, ARHGAP23, ARHGAP29, ARHGAP32, ARHGAP39, ARHGAP40, ARHGAP6, ARHGEF10, ARHGEF10L, ARHGEF18, ARHGEF19, ARHGEF2, ARHGEF28, ARID1B, ARID2, ARID3B, ARID4A, ARL6IP1, ARL6IP4, ARL8A, ARL8B, ARMC2, ARMC9, ARPC1B, ARPC4, ARPC5, ARPIN, ARSL, ARVCF, AS3MT, ASAP1, ASAP2, ASL, ASPH, ASPHD1, ASTN2, ASXL3, ATAD2B, ATF7IP, ATF7IP2, ATG4B, ATG7, ATL3, ATP10A, ATP11B, ATP13A1, ATP2A3, ATP2B1, ATP5F1B, ATP5IF1, ATP5MC1, ATP5PD, ATP6V0B, ATP7A, ATP8B1, ATP9A, ATP9B, ATRIP, ATXN1, AURKB, AXIN1, AXIN2, AXL, B4GALT4, BABAM2, BACH1, BACH2, BAZ1A, BAZ2B, BBS1, BBS4, BBS7, BCAP31, BCAT2, BCKDHA, BCL2L12, BCL2L2-PABPN1, BCL9L, BCLAF1, BCLAF3, BCORL1, BCR, BEND3, BEND6, BGN, BICC1, BICD2, BIRC2, BLCAP, BLM, BLNK, BLTP3A, BLVRB, BMAL2, BMPR2, BNC2, BNIP3L, BOLA2, BOP1, BORCS8-MEF2B, BRAF, BRCA2, BRD9, BRF1, BRF2, BRINP1, BRWD1, BRWD3, BSCL2, BTBD10, BTBD7, BUD13, C12orf75, C19orf18, C19orf44, C1orf116, C1orf198, C1orf50, C21orf58, C2orf42, C2orf76, C3orf38, C3orf52, C4orf36, C5, CABYR, CACNA1A, CACNA1B, CACNA1C, CACNA1D, CACNG7, CAD, CADM4, CADPS2, CALCOCO2, CALR, CAMK1, CAMTA1, CAP1, CAP2, CAPN15, CAPN2, CAPN3, CAPNS1, CAPRIN1, CAPRIN2, CAPZA1, CAPZB, CARHSP1, CARM1, CARMIL1, CASC3, CAST, CASTOR2, CATSPERE, CATSPERT, CAVIN1, CBL, CBLC, CC2D1A, CCAR1, CCDC124, CCDC149, CCDC150, CCDC169, CCDC180, CCDC40, CCDC50, CCDC57, CCDC7, CCDC88C, CCDC9, CCDC91, CCND1, CCND3, CCNF, CCNYL1, CCSER2, CCT8, CD109, CD164, CD276, CD40, CD44, CD53, CD83, CD99L2, CDC25A, CDC37, CDC42BPB, CDC42SE2, CDC45, CDC50A, CDC7, CDC73, CDCA5, CDCP1, CDH13, CDHR3, CDK12, CDK14, CDK6, CDK7, CDKL4, CDR2, CDS2, CELF1, CEMIP2, CENPH, CEP104, CEP250, CEP63, CEP72, CEP76, CEP83, CEP85, CEP97, CERS5, CERS6, CERT1, CES2, CETN2, CFAP299, CFAP44, CFAP69, CFAP70, CFD, CFL1, CFLAR, CGNL1, CHCHD10, CHCHD2, CHD3, CHD7, CHD9, CHFR, CHMP1A, CHMP5, CIRBP, CIZ1, CKAP5, CLCN7, CLIP1, CLIP2, CLMP, CLN6, CLNS1A, CLPB, CLTA, CLVS1, CMIP, CMSS1, CMTM3, CMTM4, CMTM7, CNDP2, CNIH3, CNN1, CNN2, CNN3, CNOT11, CNOT8, CNOT9, CNP, CNPY3, CNTLN, CNTROB, COA8, COG5, COG7, COL17A1, COL1A1, COL1A2, COL24A1, COL3A1, COL4A1, COL6A1, COL6A2, COL6A3, COL8A1, COP1, COPA, COPB2, COPG1, COPZ1, COPZ2, COQ2, COQ4, COQ6, COQ8B, CORO1C, CORO2A, CORO2B, COX4I1, COX6B1, COX6C, CPA4, CPAP, CPEB3, CPLX2, CPNE1, CPQ, CPSF1, CPT1A, CPT1C, CPXM2, CRAT, CREB1, CREB3L1, CRIM1, CRISPLD2, CRKL, CRLF3, CRLS1, CROT, CRYL1, CRYZL1, CSF2RB, CSF3R, CSGALNACT1, CSMD2, CSNK1A1, CSRNP2, CSRP1, CST3, CTBP2, CTDP1, CTIF, CTNNA1, CUL4A, CUX2, CWC27, CXXC5, CYB561A3, CYC1, CYFIP1, CYP24A1, CYP2S1, DAB2, DACH1, DAD1, DAG1, DAGLB, DBNL, DCAF1, DCAF12, DCAF15, DCAF17, DCAF4, DCAF6, DCAF7, DCBLD2, DCLRE1B, DCTN4, DCTN6, DDIT4, DDR1, DDX10, DDX11, DDX17, DDX23, DDX31, DDX39A, DDX3Y, DDX50, DDX55, DENND2B, DENND3, DENND4B, DENND5A, DENND5B, DEPDC5, DET1, DEUP1, DGCR2, DGKI, DHCR24, DHDDS, DHRS3, DHX30, DHX33, DHX34, DHX35, DHX57, DHX8, DIAPH3, DIP2B, DIP2C, DIS3L2, DLG1, DLG2, DLG5, DLGAP4, DMAC2, DMD, DMPK, DMXL2, DNAAF4, DNAAF5, DNAAF9, DNAH8, DNAJB1, DNAJB14, DNAJC11, DNAJC5, DNM2, DNMBP, DNMT1, DNMT3A, DNMT3B, DNPH1, DOCK1, DOCK10, DOCK2, DOCK3, DOCK4, DOCK6, DOCK7, DOHH, DPH7, DPP10, DPP3, DPP8, DPP9, DPY19L2, DROSHA, DST, DSTYK, DTL, DUSP22, DUSP3, DUSP9, DYM, DYNC1H1, DYNC2I1, DYNLL1, DYNLL2, DYNLRB1, DYRK1A, DYSF, DZANK1, E2F2, EARS2, ECE1, ECHDC3, ECSIT, EDA2R, EDC3, EDEM2, EDF1, EED, EEF1E1, EEF2, EEF2K, EEFSEC, EFCAB6, EFCAB8, EFEMP1, EFEMP2, EGFL7, EHD1, EHD2, EHD4, EIF1, EIF2A, EIF2AK3, EIF2AK4, EIF2S3, EIF3A, EIF3F, EIF3I, EIF4A3, EIF4B, EIF4ENIF1, EIF4G3, EIF5B, ELF1, ELF4, ELMO2, ELOVL6, EMC1, EMC3, EMC8, ENC1, ENO1, ENO2, ENOX2, EOGT, EP300, EP400, EPB41, EPHA2, EPHA3, EPHB6, EPS15L1, ERBB2, ERC1, ERCC5, ERCC6, ERGIC1, ERGIC2, ESPL1, ESYT1, ETF1, ETFRF1, ETS1, ETV6, EVA1A, EVA1C, EVC, EVC2, EXOC2, EXOC4, EXOC6, EXOSC10, EXOSC4, EXT1, EXTL3, EYA1, EYA3, EZH2, FABP6, FADS2, FAF1, FAF2, FAM107B, FAM111A, FAM117A, FAM120B, FAM124A, FAM151B, FAM169A, FAM193B, FAM53B, FANCD2, FANK1, FAR2, FARP1, FARP2, FARSA, FASTK, FBH1, FBL, FBLIM1, FBLN1, FBN1, FBXL13, FBXL2, FBXO10, FBXO11, FBXO24, FBXO34, FBXO45, FBXO9, FBXW7, FCSK, FDXR, FER, FGD1, FGF12, FGFBP1, FGFR1, FGGY, FHIT, FHL2, FHOD1, FIS1, FKBP1A, FKBP8, FLACC1, FLCN, FLI1, FLNA, FLNB, FLOT1, FLOT2, FLRT2, FMN1, FMNL2, FMNL3, FN1, FNBP1, FNDC3B, FNTA, FNTB, FOSL1, FOXJ2, FOXN3, FOXP1, FRAS1, FRMD3, FRMD4A, FRYL, FSCN1, FSTL1, FSTL3, FTL, FTO, FXN, FZR1, G2E3, G6PD, GAB3, GABARAP, GABPA, GABRG3, GADD45GIP1, GALNT1, GALNT10, GALNT17, GALNT18, GALNT2, GAPDH, GAREM1, GAS2L1, GASK1A, GATAD1, GBF1, GCH1, GCLC, GCLM, GCN1, GCNA, GDE1, GDI2, GDPD5, GEMIN5, GFPT1, GFRA1, GGA1, GID8, GINS2, GK, GLB1, GLI1, GLI3, GLIS1, GLIS3, GLMN, GLS, GLT1D1, GMEB1, GMIP, GMPS, GNA14, GNAI1, GNAI2, GNAQ, GNB1L, GNE, GNG5, GOLGA1, GOLM1, GOLPH3L, GOSR2, GOT2, GPATCH3, GPATCH8, GPBP1L1, GPC4, GPD1L, GPHN, GPI, GPN1, GPN3, GPR137B, GPR161, GPR176, GPRC5B, GPSM1, GPT2, GPX1, GPX2, GRAMD1A, GRB10, GREB1L, GRHPR, GRID2, GRINA, GRK3, GRK5, GRWD1, GSK3B, GSPT1, GSR, GSTP1, GTF2I, GTF2IRD1, GTF3C5, GTPBP3, H1-3, H1-5, H2AC14, HABP4, HAGH, HARS1, HAUS6, HAUS8, HBA2, HBG1, HBG2, HCLS1, HDAC10, HDAC3, HDAC5, HDAC9, HDGF, HDGFL3, HDLBP, HEATR5A, HECW1, HECW2, HELQ, HERC4, HGS, HGSNAT, HILPDA, HIP1, HIPK2, HIPK3, HIVEP2, HK1, HMCES, HMGCL, HNRNPA1L2, HNRNPH1, HNRNPH3, HOMER2, HOOK2, HPS5, HS3ST3A1, HS3ST5, HSD17B10, HSD3B7, HSDL1, HSPB1, HSPBAP1, HSPG2, HUWE1, HYDIN, ICA1, ICA1L, ICAM1, ID1, IDH3B, IFFO1, IFI16, IFI6, IFNLR1, IFT38, IFT88, IGDCC4, IGF2BP2, IGF2BP3, IGFBP4, IGFBP5, IGSF1, IGSF11, IKBKB, IL12RB2, IL1RN, IL27RA, ILF2, ILRUN, IMMP2L, IMP4, IMPG2, INCENP, ING5, INPP4B, INPPL1, INSR, INTS1, INTS3, INVS, IPCEF1, IQCE, IQCK, IQSEC1, IRAG2, IRF4, ITCH, ITFG2, ITGA3, ITGA5, ITGAM, ITGB1BP1, ITGB4, ITGB5, ITGB6, ITGB7, ITPKC, ITPR1, ITPR3, JADE1, JAK1, JCAD, JMJD1C, JPT1, JUN, JUP, KANK2, KAT2A, KATNAL1, KATNIP, KCMF1, KCNH1, KCNH8, KCNMA1, KCTD10, KCTD5, KDM1A, KDM2A, KDM2B, KDM4B, KDM8, KEAP1, KHDC4, KIAA0232, KIAA0586, KIAA1217, KIAA1586, KIAA1958, KIF13A, KIF20B, KIF24, KIF26B, KIF4A, KIF5B, KIFC1, KLC1, KLF11, KLF17, KLF7, KLHDC1, KLHDC4, KLHL20, KLHL21, KLHL22, KLHL25, KLHL7, KLK5, KPNA5, KRT14, KRT17, KRT5, KRT6A, KRT6B, KRT7, KRT8, KRTCAP2, L3MBTL4, LAMA3, LARGE1, LARP4, LARP4B, LARP7, LARS2, LAT2, LATS2, LCAT, LCOR, LDLR, LEKR1, LGALS3BP, LGMN, LHPP, LIFR, LIG1, LILRA5, LILRB3, LIMK1, LIN52, LIN54, LIPA, LITAF, LMAN2L, LMBR1, LMBR1L, LMF1, LMLN, LMNB2, LMO7, LNX2, LONP1, LPAR1, LPCAT1, LPIN2, LPP, LPXN, LRIG2, LRP4, LRP5, LRP8, LRRC49, LRRC61, LRRK1, LSM14A, LTBP1, LTBP2, LTBP3, LYL1, LYST, MACC1, MACF1, MAGI1, MAML1, MAML2, MAML3, MANBA, MAOA, MAP3K13, MAP3K14, MAP3K2, MAP3K9, MAP4, MAP4K1, MAP4K3, MAP4K5, MAPDA, MAPK10, MAPK6, MAPK8IP3, MAPKAPK2, MAPKBP1, MARCHF1, MARCKSL1, MARK2, MARK4, MAST2, MAST3, MAST4, MASTL, MAT2B, MAX, MBNL3, MBOAT2, MCC, MCCC1, MCF2L2, MCM7, MCM9, MCRS1, MCTP1, MCTP2, MCU, MDH1, MDH2, MDM4, ME1, ME3, MED1, MED27, MEIOB, MEIS1, MET, METAP2, METTL5, MFN2, MFRP, MFSD11, MFSD2A, MGAT5, MGAT5B, MGLL, MIA3, MICAL3, MICALL1, MIER2, MIGA1, MIMS1, MINK1, MLH1, MLH3, MLLT10, MLLT11, MLLT3, MLXIP, MMADHC, MMD, MNMIP1, MNT, MOB2, MOCS1, MORC2, MPDZ, MPHOSPH10, MPHOSPH8, MPND, MPO, MPP3, MPPED2, MPRIP, MRAP2, MROH1, MRPL24, MRPL4, MRPL58, MRPL9, MRPS10, MRPS2, MRPS5, MRPS6, MRRF, MRTFA, MRTFB, MSL1, MSRA, MSRB2, MT1E, MT2A, MTA3, MTCH2, MTCL1, MTCL2, MTERF4, MTMR10, MTMR2, MTMR7, MTO1, MVP, MX1, MXD4, MYADM, MYBL1, MYBL2, MYH9, MYL6, MYL9, MYLK, MYO10, MYO18A, MYO19, MYO1C, MYO1E, MYO1F, MYO1G, MYO5A, MYO6, MYO9A, MYO9B, MYOF, MYPN, N4BP1, N4BP2L2, NAA15, NAA38, NAA60, NAALADL2, NALCN, NAP1L1, NASP, NAT10, NAT9, NAV1, NAV2, NAV3, NAXD, NBAS, NBEA, NCAPD3, NCAPH, NCBP3, NCEH1, NCOA2, NCOA6, NCOR2, NCR1, NCS1, NDC80, NDE1, NDUFA10, NDUFA8, NDUFA9, NDUFB11, NDUFB2, NDUFS3, NDUFS8, NECTIN2, NEDD4L, NEDD8, NEDD9, NEK11, NEK6, NEK7, NEK9, NELL2, NEMF, NES, NEURL1B, NEURL4, NF1, NFAM1, NFASC, NFATC1, NFATC2, NFATC2IP, NFE2L2, NFIA, NFIB, NFIC, NFX1, NFXL1, NHSL1, NIBAN2, NID1, NINL, NIPA1, NIPSNAP3A, NLGN4X, NLGN4Y, NLK, NLRC5, NME7, NOD1, NOL10, NOL12, NOL9, NOMO1, NOMO3, NOP53, NOTCH3, NOX4, NPAS3, NPEPPS, NPHP4, NPLOC4, NPNT, NPRL3, NQO1, NQO2, NR2C2, NR2F6, NR4A3, NRBP1, NRF1, NRG2, NRIP3, NRROS, NSMAF, NSUN2, NTM, NTN4, NUDT16, NUDT5, NUF2, NUP155, NUP188, NUP214, NUP50, NUP88, NUP98, OAT, OBSCN, ODF2, OGFOD1, OLFM1, OPA1, OPHN1, OPN3, OPTN, ORC1, OSBPL10, OSBPL2, OSBPL5, OVOL2, OXCT1, OXR1, P2RX4, P4HB, PABPC1, PABPC4, PACS1, PACS2, PAFAH1B2, PAK1, PALM2AKAP2, PALS1, PAN3, PANX2, PAPPA, PAPPA2, PAPSS1, PAPSS2, PARK7, PARP12, PARP4, PARVA, PATJ, PATL1, PATL2, PAX5, PBRM1, PC, PCBP2, PCCA, PCCB, PCDHGB5, PCED1B, PCGF1, PCM1, PCNX1, PCNX2, PCOLCE, PCSK6, PCSK7, PCYT1A, PDCD10, PDCD2L, PDE1C, PDE3A, PDE4D, PDE7B, PDGFRL, PDHX, PDIA5, PDLIM1, PDLIM5, PDPN, PDS5B, PDSS1, PDXDC1, PDXK, PDZD7, PEDS1, PER2, PEX6, PFKFB4, PFKL, PFKP, PFN1, PGAP3, PGAP6, PGD, PGLS, PGPEP1, PGS1, PHACTR1, PHAF1, PHB2, PHC2, PHF13, PHF19, PHF2, PHGDH, PHKA2, PHKG1, PHLDB2, PHLDB3, PHLPP2, PHRF1, PHTF1, PI4K2A, PI4KA, PICALM, PICK1, PIEZO2, PIF1, PIGB, PIGN, PIGP, PIGU, PIK3C2B, PIK3CD, PIKFYVE, PILRB, PINK1, PINX1, PIP5K1C, PIPOX, PITPNB, PITRM1, PKDCC, PKM, PKN2, PKP1, PLA2G12A, PLA2R1, PLAGL1, PLAUR, PLCG2, PLEC, PLEK, PLEKHA2, PLEKHA4, PLEKHG1, PLEKHM2, PLOD1, PLTP, PLXNA1, PLXNB2, PLXND1, PMAIP1, PMM2, PODXL, POLA1, POLD1, POLE, POLH, POLR1B, POLR2A, POLR2E, POLR2J, POLR2J2, POLR3E, POLR3H, POM121, POMZP3, PPFIA2, PPFIBP1, PPM1B, PPM1H, PPME1, PPP1CB, PPP1R12C, PPP1R13L, PPP1R16B, PPP2R3B, PPP2R5A, PPP2R5C, PPP3CB, PPP3CC, PPP4R3B, PPP6R1, PPT1, PRDM10, PRDM5, PRDX3, PREX1, PREX2, PRKCA, PRKCB, PRKCE, PRKCSH, PRKG1, PRKG2, PRKX, PRMT2, PRMT7, PROSER2, PRR12, PRR5L, PRRG1, PRSS57, PRUNE1, PSAP, PSD2, PSEN1, PSEN2, PSMA7, PSMB3, PSMB4, PSMB5, PSMC2, PSMC3, PSMD5, PSMD9, PSME2, PTAR1, PTDSS1, PTGR2, PTK7, PTP4A2, PTPN12, PTPN14, PTPN22, PTPN9, PTPRF, PTPRG, PTPRK, PTPRS, PTRHD1, PTTG1, PTTG1IP, PUM1, PXK, PXYLP1, QDPR, QPRT, QSER1, QTGAL, R3HCC1L, R3HDM1, RAB11FIP1, RAB11FIP3, RAB11FIP4, RAB2A, RAB31, RAB34, RAB3GAP2, RAB40C, RAB43, RAB4B, RAB5IF, RABGAP1L, RABGGTA, RABGGTB, RABL2A, RABL2B, RACGAP1, RAD17, RAD51, RAD51B, RAD54B, RAD54L2, RALBP1, RALGAPA2, RALGAPB, RALGPS2, RALY, RAN, RANBP17, RANBP3, RANGAP1, RAPGEF5, RAPGEF6, RASA3, RASAL2, RASD2, RASGRF2, RASL12, RASSF2, RASSF3, RASSF8, RBBP6, RBCK1, RBL1, RBM19, RBM22, RBM26, RBM27, RBM3, RBM4, RBMS2, RBMS3, RBPJ, RBPMS2, RCBTB2, RCSD1, RDH11, RDX, RELB, RER1, REV1, RFC4, RFWD3, RFX2, RFX3, RFX8, RFXANK, RGL3, RGS7, RHOA, RHOBTB3, RHOC, RHOF, RHPN2, RIC1, RIF1, RILPL2, RIN2, RIPOR1, RMDN2, RNF10, RNF111, RNF126, RNF135, RNF144A, RNF167, RNF213, RNF24, RNF38, RNF4, RNH1, RNLS, RNPEP, ROBO2, RPAP2, RPH3AL, RPL10A, RPL13, RPL13A, RPL18A, RPL23A, RPL37A, RPL5, RPL8, RPLP0, RPLP1, RPN1, RPN2, RPS11, RPS12, RPS14, RPS15, RPS19, RPS21, RPS27L, RPS28, RPS29, RPS3, RPS6KA1, RPS9, RPTOR, RRM2B, RRP15, RRP1B, RSF1, RSPRY1, RTKN, RTN3, RUNX2, RUVBL2, RXRA, RYR1, S100A10, S100A2, S100A6, S100P, S100PBP, SACK1D, SAGE1, SAMD3, SAMD8, SANBR, SAP130, SARS2, SATB1, SBF2, SCAF11, SCAF4, SCAP, SCHIP1, SCIMP, SCMH1, SCN8A, SCRIB, SCUBE2, SDC1, SDC2, SDC4, SDF2L1, SDHAF2, SDHC, SEC13, SEC14L1, SEC14L6, SEC23A, SEC24A, SEC24B, SEMA3C, SEMA4B, SEMA4D, SEMA4G, SEMA6C, SENP6, SEPHS1, SEPTIN6, SERAC1, SERF2, SERINC1, SERINC3, SERPINB5, SERPINE2, SESN1, SESN2, SESTD1, SETBP1, SETD2, SF3B1, SF3B3, SFXN5, SGCD, SGF29, SGMS1, SGPL1, SH2B2, SH2D4A, SH3BGRL3, SH3D19, SH3PXD2B, SHANK2, SHC3, SHISA9, SHKBP1, SHPK, SHROOM2, SHROOM4, SIAE, SIDT2, SIGLEC12, SIN3A, SIPA1L3, SIRAL2, SIRT5, SIRT6, SKAP2, SKOR1, SLAIN1, SLAMF6, SLBP, SLC10A1, SLC11A2, SLC12A6, SLC12A7, SLC12A9, SLC13A3, SLC19A2, SLC20A2, SLC22A23, SLC22A3, SLC23A2, SLC24A4, SLC25A3, SLC25A44, SLC29A2, SLC29A4, SLC30A6, SLC30A7, SLC35D2, SLC35D4, SLC35E4, SLC38A10, SLC38A11, SLC38A6, SLC39A11, SLC39A6, SLC39A9, SLC3A2, SLC44A1, SLC45A4, SLC49A4, SLC4A5, SLC66A2, SLC6A6, SLC71A2, SLC7A3, SLC7A6, SLC8B1, SLC9A1, SLC9A5, SLC9A7, SLC9C1, SLCO3A1, SLFN12L, SLIT3, SLX4IP, SMAD5, SMAD7, SMARCA2, SMARCA4, SMARCAL1, SMARCC2, SMC6, SMG5, SMIM19, SMIM8, SMO, SMPD2, SMURF1, SMURF2, SMYD3, SNAPC4, SND1, SNED1, SNRPD2, SNRPN, SNTB2, SNU13, SNX11, SNX19, SNX20, SNX4, SOX5, SP100, SP140L, SPATA13, SPATA33, SPATA6, SPEG, SPG11, SPG7, SPI1, SPMIP4, SPOCK1, SPPL2B, SPPL3, SPRYD3, SPTBN5, SQSTM1, SRCAP, SRGAP1, SRGN, SRP72, SRPK2, SRRM1, SS18, SS18L1, SSBP2, SSBP3, SSH1, SSH2, SSU72, SSX2IP, ST3GAL3, ST3GAL4, ST6GAL1, ST8SIA6, STAC, STAM, STAMBP, STAMBPL1, STARD10, STARD9, STAT2, STAT3, STAT5B, STIM1, STIM2, STK11, STK32C, STK40, STMN3, STON2, STPG4, STRN, STRN3, STX18, STX1A, STX5, STXBP1, STXBP3, STXBP5, STXBP6, SUCO, SUFU, SUGP2, SULF2, SULT2B1, SULT4A1, SUMF1, SUMO3, SUPV3L1, SUSD1, SUSD6, SVEP1, SWI5, SYAP1, SYDE1, SYN2, SYNDIG1, SYNGAP1, SYNJ2, SYPL1, SYT15, SYT16, SYT6, TADA2A, TAF11, TAF1D, TAF4, TAF4B, TAFA5, TANC1, TANC2, TANGO6, TAOK1, TAOK3, TARS2, TBC1D1, TBC1D22A, TBC1D23, TBC1D9, TBL1X, TCERG1L, TCF12, TCF25, TCF4, TCF7L2, TCOF1, TECPR1, TECPR2, TENM4, TENT5B, TEP1, TERT, TET3, TEX10, TFCP2, TFEC, TFF1, TFPI, TFRC, TGFB1, TGFB1I1, TGFBR3, TGM2, TGOLN2, THAP4, THBS1, THBS2, THEMIS2, THNSL2, THRB, THSD4, THUMPD3, TIAM2, TIMP1, TIMP2, TIMP3, TINAGL1, TLCD4, TLE1, TLE4, TLK2, TLL2, TLN1, TLN2, TLR1, TM2D1, TM2D3, TMCO4, TMED2, TMED8, TMEM120B, TMEM131L, TMEM132D, TMEM154, TMEM178A, TMEM209, TMEM232, TMEM245, TMEM258, TMEM38A, TMEM39B, TMEM94, TMF1, TMOD3, TMSB10, TMSB4X, TMTC1, TMX4, TNC, TNFRSF19, TNFRSF21, TNK2, TNKS, TNS2, TNS3, TNS4, TOM1L1, TOMM6, TOP3B, TOP6BL, TOX, TP53I11, TP53INP1, TPGS2, TPM4, TPR, TPRG1, TPRN, TPTE2, TRAM2, TRAP1, TRAPPC11, TRAPPC4, TRIAP1, TRIM11, TRIM24, TRIM28, TRIM35, TRIM6, TRIML2, TRIO, TRIP4, TRIQK, TRIR, TRMT10B, TRMT2A, TRNAU1AP, TRPM4, TRPV1, TRRAP, TRUB1, TSC2, TSEN2, TSGA10, TSLIG1, TSLIG3A, TSNARE1, TSPAN14, TSPAN15, TTC1, TTC19, TTC31, TTC39C, TTLL11, TTLL7, TUBA1B, TUBB3, TUBB4B, TUBD1, TUBGCP5, TULP4, TUT7, TWSG1, TXN2, TYK2, UBA1, UBA7, UBAC1, UBAP2, UBAP2L, UBC, UBE2C, UBE2F, UBE2J2, UBE2L3, UBE2O, UBE2R2, UBE2S, UBE2Z, UBL5, UBQLN4, UBR4, UBR5, UBXN11, UCHL1, UCK2, UFD1, UGGT1, UGP2, UMAD1, UNC13C, UNC13D, UNC45A, UNC5B, UNC5D, UNK, UQCC1, USHBP1, USP13, USP14, USP15, USP31, USP32, USP33, USP34, USP39, USP4, USP42, USP44, USP8, UTP20, UVRAG, UVSSA, VAC14, VANGL1, VASH2, VASP, VAT1, VAT1L, VAV2, VCP, VDAC2, VEGFC, VIM, VIPR1, VLDLR, VMP1, VPS13B, VPS13C, VPS13D, VPS18, VPS33B, VPS35L, VPS37B, VPS51, VPS8, VTI1A, WARS2, WASF2, WDFY1, WDFY2, WDFY3, WDR1, WDR27, WDR37, WDR6, WDR62, WDR75, WDR83, WDR83OS, WIPF2, WIPI2, WLS, WNK2, WWOX, WWP2, WWTR1, XAB2, XKR6, XKRX, XPO6, XPO7, XPR1, XYLT1, YEATS2, YIF1A, YLPM1, YOD1, YPEL1, YPEL2, YTHDF1, ZBED2, ZBTB1, ZBTB11, ZBTB16, ZBTB25, ZBTB49, ZBTB7A, ZBTB7C, ZC3H6, ZC3H7A, ZC3HC1, ZCCHC4, ZCRB1, ZDHHC14, ZDHHC17, ZDHHC3, ZDHHC4, ZDHHC8, ZFHX3, ZFP91, ZFYVE26, ZFYVE28, ZGRF1, ZKSCAN2, ZKSCAN4, ZMAT3, ZMIZ1, ZMYM2, ZMYM4, ZMYND8, ZNF12, ZNF141, ZNF160, ZNF197, ZNF223, ZNF236, ZNF250, ZNF253, ZNF257, ZNF267, ZNF268, ZNF276, ZNF286A, ZNF302, ZNF354B, ZNF365, ZNF430, ZNF474, ZNF487, ZNF521, ZNF524, ZNF532, ZNF536, ZNF544, ZNF550, ZNF559, ZNF569, ZNF581, ZNF587, ZNF606, ZNF608, ZNF639, ZNF644, ZNF646, ZNF652, ZNF66, ZNF680, ZNF730, ZNF77, ZNF775, ZNF778, ZNF787, ZNF79, ZNF85, ZNF875, ZNF91, ZNF92, ZNF93, ZNFX1, ZNRF3, ZP3, ZSWIM4, ZXDC, ZYG11B
Column: 13048_2022_1014_MOESM1_ESM.xlsx-up_SKOV3-3D-SP_1_vs_SKOV3-C-Unnamed_14
Caption: significantly downregulated in ovarian CSCs compared with the monolayer cells (fold change > 1.5) (**Supplementary material**)  Additional file 1

Genes (1637): AAGAB, AARS1, AASS, ABHD12, ABHD17B, ABHD18, ABHD6, ABR, ACACA, ACBD6, ACER2, ACOT8, ACOXL, ACSL3, ACTR10, ACTR2, ACTR3B, ACVR1, ACVR1B, ACVR2A, ADAM17, ADAM22, ADAMTS17, ADAMTS19, ADD3, ADGRB3, ADGRL2, ADGRV1, ADPGK, ADSL, AEBP2, AFDN, AFF1, AFF2, AFF3, AFF4, AFG3L2, AGAP5, AGAP6, AGFG1, AGGF1, AGO2, AGTPBP1, AHCTF1, AHSA1, AK6, AKAP10, AKIRIN1, AKT3, ALDH1A2, ALDH3A2, ALG8, AMD1, ANAPC1, ANAPC7, ANK3, ANKFY1, ANKHD1, ANKIB1, ANKRA2, ANKRD11, ANKRD12, ANKRD13C, ANKRD17, ANKRD28, ANKRD36, ANKRD36C, ANO5, AP1S1, AP1S3, AP4E1, APLF, APP, APPL1, AQR, ARAP2, ARFGEF2, ARHGAP10, ARHGAP11B, ARHGAP12, ARHGAP26, ARHGAP35, ARHGEF12, ARHGEF26, ARHGEF7, ARHGEF9, ARID1B, ARIH1, ARIH2, ARL13B, ARMC1, ARMH3, ARSG, AS3MT, ASAP1, ASB3, ASCC3, ASH1L, ASH2L, ASPH, ASPHD1, ASXL1, ATAD1, ATAD2B, ATAD5, ATE1, ATF6, ATG2B, ATG3, ATG4C, ATG5, ATM, ATP13A3, ATP23, ATP2A2, ATP2A3, ATP2C1, ATP5F1C, ATP5PO, ATP6V0A1, ATP6V1A, ATP8A1, ATP9A, ATPAF2, ATR, ATRNL1, ATXN1, ATXN10, ATXN2, ATXN7, ATXN7L1, AURKA, AUTS2, AZIN1, B3GALNT2, B4GALT6, BABAM1, BACE2, BACH1, BAGE4, BANP, BARD1, BAZ1A, BAZ1B, BBS9, BBX, BCAS3, BCKDHB, BCL2L13, BCL7A, BCLAF1, BFAR, BICRAL, BIRC6, BIVM, BLMH, BMPR1A, BMPR2, BOLA2, BPTF, BRAF, BRAP, BRCA1, BRCC3, BRD1, BRIP1, BRWD1, BTBD10, BTBD7, BUB1, BUB1B, BUD23, BZW2, C17orf67, C2CD5, C8orf76, CAAP1, CAB39, CACNA2D1, CACUL1, CAMLG, CAMSAP1, CANT1, CANX, CAPRIN1, CAPZA1, CARHSP1, CARMIL1, CARNMT1, CARS2, CASC3, CASK, CASP8AP2, CASTOR2, CBR4, CCAR1, CCDC125, CCDC126, CCDC134, CCDC138, CCDC14, CCDC15, CCDC150, CCDC18, CCDC47, CCDC62, CCDC66, CCDC77, CCDC91, CCL24, CCNB1, CCNB1IP1, CCNC, CCNT1, CCNT2, CCNY, CCNYL1, CCSER1, CCT2, CCT3, CCT4, CCZ1, CCZ1B, CD2AP, CDC14A, CDC14B, CDC25A, CDC25C, CDC27, CDC40, CDC42, CDC42BPA, CDCA7, CDK13, CDK14, CDK5RAP2, CDKAL1, CDKL3, CDYL, CDYL2, CECR2, CELF1, CENPH, CENPI, CENPO, CENPP, CEP128, CEP162, CEP192, CEP350, CEP43, CEP57, CEP57L1, CEP70, CEP72, CEP85, CEP85L, CEPT1, CFLAR, CHD1L, CHD2, CHD6, CHD7, CHD9, CHEK2, CHRNA5, CHST15, CLASP2, CLIP1, CLIP4, CLK1, CLNS1A, CLOCK, CLSPN, CLSTN3, CNOT1, CNOT10, CNOT6, CNST, CNTNAP3, CNTRL, COCH, COG2, COLEC12, COP1, COPG2, COX5A, COX8A, CPLANE1, CPNE1, CPSF2, CPSF6, CRAMP1, CRCP, CREB1, CREB5, CREBBP, CRIP1, CRLF3, CRPPA, CSDE1, CSE1L, CSNK1G1, CSNK1G3, CSPP1, CTBP1, CTCF, CTNNB1, CTPS1, CUL1, CUL2, CUL3, CWF19L1, CWF19L2, CYP51A1, CYRIB, DAGLB, DAP3, DARS2, DAZAP1, DCAF1, DCAF10, DCAF6, DCP2, DCTD, DCUN1D4, DDI2, DDX10, DDX17, DDX21, DDX50, DDX6, DEK, DEMA1, DENND1A, DENND1B, DENND4A, DENND4C, DENND5A, DENND5B, DENND6A, DERL1, DGKE, DHTKD1, DHX29, DHX33, DICER1, DIPK2A, DIS3L, DISC1, DKC1, DLAT, DLG1, DMC1, DMXL1, DNA2, DNAH14, DNAJB6, DNAJC16, DNAJC2, DNAJC3, DNMBP, DNMT1, DOCK1, DOCK3, DOT1L, DPP8, DPY19L1, DROSHA, DSCC1, DTNA, DTNBP1, DTWD2, DUS2, DUSP16, DUSP22, DYM, DYNC2H1, DYRK1A, DZIP1, EBF3, ECPAS, ECT2, EDC3, EDEM2, EEA1, EEF1AKMT1, EFCAB6, EFR3A, EHBP1, EHMT1, EIF2AK1, EIF2AK2, EIF2B3, EIF2S2, EIF2S3, EIF3B, EIF3E, EIF3H, EIF4A2, EIF4B, EIF4E3, EIF4G3, ELF1, ELF2, ELK4, ELMOD3, ELOVL5, ELP3, EMB, EMC2, EMILIN2, EML2, EML4, EML5, EML6, ENAH, EPB41, EPB41L5, EPG5, EPHA3, EPN2, EPRS1, EPS15, ERBIN, ERCC6L2, ERGIC1, ERI3, ESCO1, ESYT2, ETF1, ETFA, ETNK1, EVI5, EXO1, EXOC2, EXOC6, EXOC6B, EXOSC1, EXOSC10, EYA1, FAF1, FAM114A2, FAM120A, FAM135A, FAM13B, FAM168B, FAM169A, FAM185A, FAM193A, FAM199X, FAM216A, FAM228B, FAM53B, FANCB, FANCD2, FANCI, FANCL, FARP2, FARS2, FASTKD1, FAT1, FAT3, FBN3, FBXL13, FBXL17, FBXL20, FBXL3, FBXL4, FBXL5, FBXO25, FBXO7, FBXO9, FBXW11, FBXW4, FER, FGFR2, FHIT, FIP1L1, FKBP3, FKBP5, FLNA, FLVCR1, FMN2, FNDC3A, FNIP1, FNTA, FOCAD, FOXJ3, FOXK2, FREM2, FSD1L, FTO, FUNDC1, FXR1, G3BP1, GAB3, GABPB1, GABRB2, GALK2, GALNT17, GAN, GAPVD1, GARNL3, GART, GAS2, GCN1, GCSH, GDI2, GFM2, GFPT1, GGA3, GGNBP2, GGPS1, GIGYF2, GINM1, GLCCI1, GLCE, GLE1, GLG1, GLIS2, GLUD1, GLYR1, GMPS, GNB4, GOLGA3, GOLGA4, GOLIM4, GON4L, GOSR1, GPATCH2L, GPBP1, GPBP1L1, GPD2, GPHRA, GPHRB, GPLD1, GPN3, GPR107, GPR137B, GRAMD4, GRB10, GRB14, GREB1L, GRIP1, GRK3, GRK4, GSK3B, GSPT1, GTF2H2C_2, GTF2I, GUSB, H1-2, H3-3B, H3C4, HACE1, HAT1, HAUS4, HAUS6, HBS1L, HDGFL3, HDHD2, HDX, HEATR5A, HEATR5B, HECTD1, HECTD2, HELLS, HELQ, HERC1, HERC4, HERPUD2, HIBADH, HIF1A, HIPK1, HIPK2, HIPK3, HLCS, HMG20A, HMGA2, HMGCR, HMGCS1, HNRNPA1, HNRNPA2B1, HNRNPAB, HNRNPC, HNRNPH3, HNRNPM, HNRNPU, HOMER1, HOOK3, HP1BP3, HPRT1, HPS5, HSDL2, HSF2BP, HSP90AA1, HSPA4, HSPA9, HSPB6, HSPBAP1, HSPG2, HTT, HUWE1, HYCC1, IARS1, IARS2, IBTK, IFNGR2, IFT38, IGF1R, IGF2BP1, ILKAP, IMMP1L, INO80, INPP5D, INTS2, INTS4, INTS6L, INTS7, INTS8, INTU, IPO11, IPO5, IPO7, IQCK, IQGAP1, IRAK1BP1, IREB2, ITCH, ITGB3BP, JADE3, JARID2, JMJD1C, JPH1, KANSL1, KANSL1L, KAT6B, KATNBL1, KCNK2, KCNQ5, KDM1A, KDM3B, KDM4B, KDM4C, KDM5A, KDM7A, KHDRBS3, KIAA0319, KIAA0319L, KIAA1586, KIDINS220, KIF14, KIF15, KIF16B, KIF3B, KIF4A, KIF5B, KLHDC10, KLHL2, KLHL24, KLHL5, KLHL8, KMT2C, KMT2E, KNOP1, KNTC1, KPNA1, KPNA5, KPNB1, KRIT1, KTN1, L2HGDH, L3MBTL4, LAPTM4B, LARGE1, LARP1, LARP1B, LARP4, LARP4B, LAS1L, LATS1, LATS2, LCK, LCLAT1, LDHB, LDLRAD4, LGALS1, LIFR, LIG3, LMBR1, LMNB1, LONP2, LPAR1, LPAR3, LPGAT1, LRBA, LRCH1, LRCH3, LRIG1, LRMDA, LRP11, LRP6, LRPPRC, LRRC37A, LRRC37A3, LRRC37B, LSM14A, LUC7L3, LYN, LYPLAL1, MAGOH, MAN1A2, MANBA, MAP2K4, MAP2K5, MAP3K1, MAP3K15, MAP3K2, MAP3K4, MAP3K5, MAP4K5, MAPK8, MAPK9, MAPKAP1, MARK3, MASTL, MAT2A, MATR3, MBOAT2, MBTD1, MCCC2, MCM10, MCM3, MCM4, MCM6, MCM7, MCM8, MDM2, MDN1, ME2, MED1, MED12L, MED13L, MED4, MEMO1, MESD, METAP1, METTL15, METTL25, METTL3, METTL6, METTL8, MFSD8, MGA, MGAT5, MIB1, MID1, MID2, MIGA1, MIMS1, MINDY3, MIPOL1, MITD1, MKLN1, MLLT10, MNAT1, MND1, MOB1B, MOB4, MON2, MORC3, MPHOSPH9, MPZL1, MRC2, MRPL22, MRPL3, MRPL30, MRPS12, MRPS5, MSH2, MSH3, MSH4, MT-ND5, MTA3, MTCH2, MTDH, MTG1, MTHFD1, MTHFD1L, MTHFD2L, MTMR3, MTPN, MTR, MTRES1, MTREX, MTRF1, MTX2, MVB12B, MYBL1, MYCBP2, MYH10, MYH9, MYO10, MYO19, MYO1D, MYO9A, N4BP2L2, NAA15, NAA16, NAA25, NAB1, NADK2, NAIP, NALF1, NANS, NAP1L4, NAPEPLD, NAPG, NAXD, NBAS, NCAPG, NCBP1, NCKAP1, NCOA1, NCOA3, NCOR1, NDFIP2, NDUFA10, NDUFS1, NDUFV2, NECTIN3, NEIL3, NEK1, NEK4, NEK9, NEMP1, NETO2, NF1, NFATC3, NFXL1, NHLRC2, NIPBL, NKIRAS2, NKTR, NLN, NMRAL1, NNT, NOL10, NOLC1, NOP14, NOP58, NPAT, NPEPPS, NPHP3, NPM1, NPRL3, NR1D2, NR3C1, NR3C2, NRDC, NRF1, NRXN1, NSD1, NSD2, NSD3, NSF, NSUN2, NUDCD3, NUP107, NUP133, NUP153, NUP155, NUP160, NUP205, NUP214, NUP42, NUP54, NUP85, NUP98, NUS1, NUSAP1, OAT, OBI1, OBSCN, ODR4, OGA, OGT, OMA1, ORC2, ORC3, ORC5, OTUD4, OXNAD1, OXSR1, P2RX1, PABPC1, PABPN1, PAFAH1B2, PAIP2, PAK1, PALB2, PALS1, PAN3, PANK3, PAPOLA, PAPOLG, PAPPA, PARD3, PARG, PARN, PARP8, PBX3, PCCA, PCCB, PCLAF, PCM1, PCMT1, PCNT, PCNX1, PCNX2, PCNX4, PCSK6, PDAP1, PDCD6IP, PDE10A, PDE3B, PDE4B, PDE5A, PDE8A, PDHX, PDIA3, PDIA6, PDLIM5, PDPK1, PDS5A, PDSS1, PDXK, PEAK1, PELI2, PEX26, PEX3, PGAM5, PGAP1, PGGT1B, PGS1, PHACTR4, PHAX, PHC3, PHF20, PHF7, PHF8, PHIP, PHKB, PHLPP2, PHYKPL, PIAS1, PICALM, PIGB, PIGL, PIK3C2A, PIK3C2B, PIKFYVE, PITPNA, PITPNB, PKD2, PKN2, PKNOX1, PKP4, PLCE1, PLCL2, PLEKHA1, PLEKHA5, PLEKHB2, PLEKHH2, PLEKHM1, PLEKHM3, PLOD2, PLPP1, PMPCB, PMS1, PMS2, PNISR, PNN, POC1B, POC5, POFUT3, POLA1, POLA2, POLE2, POLI, POLQ, POLR3A, POLR3G, POM121, POM121C, POPDC1, POT1, PPFIA1, PPHLN1, PPIA, PPIG, PPIL4, PPM1A, PPM1D, PPP1R12A, PPP1R12B, PPP1R13B, PPP1R21, PPP2R1B, PPP3CA, PPP4R3A, PPP5C, PPP6R2, PPP6R3, PRB4, PRDM11, PRDM2, PRDM4, PRDM5, PRELID2, PRIM1, PRIMPOL, PRKAA1, PRKACB, PRKAR1B, PRKCB, PRKCE, PRKD1, PRKD3, PRKG1, PRKRIP1, PRMT9, PRPSAP2, PRRC1, PRRC2A, PRRC2B, PRRG1, PRRX1, PRSS12, PSD3, PSMB1, PSMD1, PSMD14, PSME3, PSME3IP1, PSME4, PSPC1, PTBP2, PTBP3, PTEN, PTER, PTGES3, PTK2, PTP4A2, PTPN13, PTPN2, PTPN4, PTPRG, PTPRM, PUM1, PUM2, PUM3, PUS7, R3HDM1, RAB11FIP1, RAB12, RAB18, RAB23, RAB28, RAB3GAP1, RAB3IP, RAB5C, RAB6A, RAB7A, RABEP1, RABGAP1, RACGAP1, RAD18, RAD23B, RAD51B, RAD51C, RALGAPA1, RANBP1, RANBP17, RANBP9, RAPGEF2, RAPGEF5, RAPGEF6, RAPH1, RARS1, RASA1, RAVER2, RB1CC1, RBBP4, RBL2, RBM23, RBM26, RBM33, RBM34, RBM39, RBM4, RBM41, RBM4B, RBM5, RBM6, RC3H2, RCL1, REL, REPS1, RERE, REV3L, RFC1, RFC2, RFC5, RFWD3, RGPD4, RGS12, RHBDD1, RHEB, RHOBTB3, RHOT1, RIC8B, RICTOR, RIMKLB, RIMS1, RIMS2, RLF, RMDN3, RMND5A, RNASEH2B, RNF13, RNF138, RNF144A, RNF149, RNF168, RNF169, RNF19B, RNGTT, RNPS1, ROBO1, ROCK2, ROR2, RORA, RPA1, RPAP2, RPE, RPL11, RPL14, RPL27A, RPL36, RPL5, RPRD1A, RPRD1B, RPRD2, RPS15A, RPS20, RPS4X, RPS6KA3, RPS6KA5, RPS6KA6, RPS6KC1, RPTOR, RREB1, RRN3, RRP36, RSBN1L, RSF1, RSL1D1, RSRC1, RSRP1, RUFY1, RUNX1T1, RUVBL1, RXFP1, RYK, RYR2, S100PBP, SACM1L, SAMD4A, SAR1A, SATB1, SATB2, SCAF8, SCAI, SCAMP1, SCD, SCFD1, SCFD2, SCLT1, SCMH1, SCYL2, SDAD1, SDHC, SEC11A, SEC22A, SEC24B, SEC31A, SEC61A1, SEC62, SEC63, SEL1L3, SELENOI, SENP1, SENP6, SEPSECS, SEPTIN10, SERGEF, SETBP1, SETD2, SETD3, SETD7, SETDB2, SF3B3, SFMBT2, SFT2D2, SFXN1, SGK3, SGMS1, SH3RF1, SHOC2, SHPRH, SHQ1, SHTN1, SIPA1L2, SIRT5, SKA3, SKIL, SKP1, SLAIN1, SLAIN2, SLC10A7, SLC16A10, SLC17A5, SLC20A2, SLC25A16, SLC25A24, SLC25A26, SLC25A32, SLC26A7, SLC2A13, SLC30A7, SLC30A9, SLC33A1, SLC35F5, SLC37A3, SLC38A1, SLC38A2, SLC39A10, SLC39A8, SLC41A2, SLC44A1, SLC45A4, SLC7A6, SLC8A1, SLC9D1, SLF2, SLK, SLMAP, SLTM, SMAD1, SMAD2, SMAD5, SMARCA5, SMARCC1, SMC3, SMG1, SMIM8, SMN1, SMOC1, SMURF2, SNRK, SNRNP48, SNX1, SNX13, SNX14, SNX25, SNX27, SNX29, SNX5, SNX6, SOBP, SORT1, SOX6, SP3, SPAG9, SPATA7, SPATS2, SPECC1, SPECC1L, SPEN, SPG11, SPG21, SPICE1, SPIDR, SPPL2A, SPRED1, SPRED2, SQLE, SRBD1, SRGAP2, SRGN, SRP54, SRPK1, SRRM2, SRSF5, SS18, SSH2, ST3GAL5, ST3GAL6, ST7L, STAC, STAG1, STAMBP, STAU1, STAU2, STIL, STK3, STK33, STK39, STK4, STRBP, STRN3, STT3A, STT3B, STX17, STX6, STYX, SUCLG2, SUMF1, SUN1, SUPT16H, SUPT20H, SUPV3L1, SUSD1, SUV39H2, SUZ12, SWT1, SYCP2L, SYK, SYNCRIP, SYNGR2, SYNJ1, TACC1, TADA2A, TAF15, TAF1B, TAF4B, TANGO6, TAOK1, TARS2, TASOR, TASP1, TAX1BP1, TBC1D12, TBC1D14, TBC1D23, TBC1D31, TBC1D32, TBC1D4, TBC1D8, TBCD, TBCE, TBCEL, TBCK, TBP, TBPL1, TBX18, TC2N, TCFL5, TCP1, TCTN1, TDP1, TDRD3, TENM3, TENT2, TEX10, TEX2, TFDP2, TGIF2, THADA, THOC2, THSD1, TIAM1, TICRR, TIMM23B, TIMMDC1, TIMP1, TJP1, TLE4, TLK1, TLK2, TLR5, TM7SF3, TM9SF3, TMCC1, TMED2, TMEFF1, TMEM116, TMEM128, TMEM131L, TMEM135, TMEM138, TMEM161B, TMEM164, TMEM165, TMEM181, TMEM209, TMEM245, TMEM38B, TMEM39B, TMEM41B, TMEM65, TMEM67, TMEM71, TMEM87A, TMLHE, TMPO, TMTC1, TMTC3, TMTC4, TNFRSF11A, TNIK, TNKS2, TNPO1, TNPO3, TNRC6A, TNRC6B, TOGARAM1, TOP1, TOP3A, TOPBP1, TPST1, TPTE, TRA2B, TRABD2A, TRAFD1, TRAIP, TRAK2, TRAP1, TRAPPC11, TRAPPC6B, TRAPPC8, TRAPPC9, TRHDE, TRIP12, TRIT1, TRMT61B, TRMU, TRPC1, TRPM7, TRPV1, TRRAP, TSEN2, TSNAX, TSPO, TTBK2, TTC13, TTC19, TTC27, TTC28, TTC39C, TTL, TTLL5, TUBA1C, TUBGCP3, TUBGCP4, TUBGCP5, TULP4, TUSC3, TUT4, TVP23C, TVP23C-CDRT4, TXLNG, TXNDC16, TXNRD1, TXNRD3, TYW1, TYW1B, UBA2, UBA52, UBAP2, UBB, UBE2D2, UBE2G1, UBE2H, UBE2I, UBE2Q2, UBE3A, UBE3C, UBE3D, UBE4B, UBN2, UBP1, UBQLN1, UBR3, UBR5, UBXN2A, UBXN7, UCHL3, UCHL5, UGGT2, UHRF2, ULK4, UMPS, UNG, UPF2, UQCRC2, UQCRH, URB1, URI1, USP10, USP25, USP3, USP31, USP32, USP33, USP34, USP45, USP46, USP48, USP9X, USPL1, UST, UTP18, UTP6, UTRN, UXS1, VAPB, VEZT, VMP1, VPS13B, VPS13C, VPS13D, VPS35L, VPS36, VPS50, VPS53, VRK1, VRK2, VTI1B, VWA8, WAC, WAPL, WARS1, WDHD1, WDPCP, WDR12, WDR20, WDR26, WDR33, WDR37, WDR43, WDR48, WDR59, WDR7, WDSUB1, WNT5B, WSB1, WWC3, XPNPEP3, XPO1, XPO5, XPO6, XPR1, XRCC5, XRN2, YARS1, YBX3, YTHDF1, YTHDF2, YWHAE, YY1AP1, ZBTB35, ZBTB44, ZBTB8A, ZC3H11A, ZC3H12C, ZC3H7A, ZCCHC2, ZCCHC7, ZDHHC20, ZDHHC21, ZFAND4, ZFAND6, ZFAT, ZFR, ZFX, ZFY, ZFYVE9, ZGRF1, ZKSCAN1, ZMIZ1, ZMYM1, ZMYM2, ZMYM4, ZMYM5, ZMYND11, ZMYND8, ZNF124, ZNF133, ZNF148, ZNF207, ZNF215, ZNF236, ZNF277, ZNF280C, ZNF292, ZNF346, ZNF362, ZNF394, ZNF512, ZNF514, ZNF521, ZNF532, ZNF536, ZNF544, ZNF562, ZNF577, ZNF587, ZNF608, ZNF609, ZNF638, ZNF717, ZNF75A, ZNF800, ZNF81, ZNF827, ZNF875, ZNG1B, ZRANB1, ZRANB3, ZSWIM6, ZWILCH, ZYG11A, ZZEF1, ZZZ3
Column: 13048_2022_1014_MOESM1_ESM.xlsx-down_SKOV3-3D-SP_vs_SKOV3-C-Unnamed_14
Caption: significantly downregulated in ovarian CSCs compared with the monolayer cells (fold change > 1.5) (**Supplementary material**)  Additional file 1

Paper: PMC9382745 (part 2 of 3)
